Source: Rummagene, which extracts columns of genes from supplementary tables. Genes are given as human symbols even where the study used another organism, and not in the table's order.

Genes (367): AAK1, ACVR1, ACVR1B, ACVR2A, ACVR2B, AKT1, AKT2, AKT3, ALK, ALPK3, ATM, ATR, AURKA, AURKB, AURKC, AXL, BCKDK, BLK, BMP2K, BMPR1A, BMPR1B, BRAF, BRSK1, BRSK2, BTK, BUB1, CAMK1, CAMK1D, CAMK1G, CAMK2A, CAMK2B, CAMK2D, CAMK2G, CAMK4, CAMKK1, CAMKK2, CDC42BPA, CDC42BPB, CDC7, CDK1, CDK10, CDK12, CDK13, CDK14, CDK16, CDK17, CDK18, CDK19, CDK2, CDK3, CDK4, CDK5, CDK6, CDK7, CDK8, CDK9, CDKL1, CDKL5, CHEK1, CHEK2, CHUK, CILK1, CIT, CLK1, CLK2, CLK3, CLK4, CSF1R, CSK, CSNK1A1, CSNK1A1L, CSNK1D, CSNK1E, CSNK1G1, CSNK1G2, CSNK1G3, CSNK2A1, CSNK2A2, DAPK1, DAPK2, DAPK3, DCLK1, DCLK2, DDR1, DDR2, DMPK, DSTYK, DYRK1A, DYRK1B, DYRK2, DYRK3, DYRK4, EEF2K, EGFR, EIF2AK1, EIF2AK2, EIF2AK3, EIF2AK4, EPHA1, EPHA2, EPHA3, EPHA4, EPHA5, EPHA6, EPHA7, EPHA8, EPHB1, EPHB2, EPHB3, EPHB4, ERBB4, ERN1, ERN2, FAM20C, FER, FES, FGFR1, FGFR2, FGFR3, FGFR4, FGR, FLT1, FLT3, FLT4, FRK, FYN, GAK, GCK, GRK1, GRK2, GRK3, GRK4, GRK5, GRK6, GRK7, GSK3A, GSK3B, HASPIN, HCK, HIPK1, HIPK2, HIPK3, HIPK4, HUNK, IGF1R, IKBKB, IKBKE, INSR, INSRR, IRAK1, IRAK4, ITK, JAK1, JAK2, JAK3, KDR, LATS1, LATS2, LCK, LRRK2, LTK, LYN, MAK, MAP2K1, MAP2K2, MAP2K5, MAP3K1, MAP3K10, MAP3K11, MAP3K12, MAP3K15, MAP3K19, MAP3K2, MAP3K20, MAP3K21, MAP3K3, MAP3K5, MAP3K6, MAP3K7, MAP3K8, MAP3K9, MAP4K1, MAP4K3, MAP4K4, MAP4K5, MAPK1, MAPK10, MAPK11, MAPK12, MAPK13, MAPK14, MAPK15, MAPK3, MAPK7, MAPK8, MAPK9, MAPKAPK2, MAPKAPK3, MAPKAPK5, MARK1, MARK2, MARK3, MARK4, MASTL, MATK, MELK, MERTK, MET, MINK1, MKNK1, MKNK2, MOK, MOS, MST1, MTOR, MUSK, MYLK, MYLK2, MYLK3, MYLK4, MYO3A, MYO3B, NDRG1, NEK1, NEK11, NEK2, NEK3, NEK4, NEK5, NEK6, NEK7, NEK8, NEK9, NIM1K, NLK, NTRK1, NTRK2, NTRK3, NUAK1, NUAK2, OSR1, PAK1, PAK2, PAK3, PAK4, PAK5, PAK6, PASK, PBK, PDGFRA, PDGFRB, PDK1, PDK4, PHKG1, PHKG2, PIM1, PIM2, PIM3, PINK1, PKN1, PKN2, PKN3, PLK1, PLK2, PLK3, PLK4, PRKAA1, PRKAA2, PRKACA, PRKACB, PRKACG, PRKCA, PRKCB, PRKCD, PRKCE, PRKCG, PRKCH, PRKCI, PRKCQ, PRKCZ, PRKD1, PRKD2, PRKD3, PRKDC, PRKG1, PRKG2, PRKX, PRP4K, PTK2, PTK2B, PTK6, RAF1, RIPK1, RIPK2, RIPK3, RIPK4, ROCK1, ROCK2, ROS1, RPS6KA1, RPS6KA2, RPS6KA3, RPS6KA4, RPS6KA5, RPS6KA6, RPS6KB1, RPS6KB2, SBK1, SGK1, SGK3, SIK1, SIK2, SIK3, SLK, SMG1, SNRK, SRC, SRMS, SRPK1, SRPK2, SRPK3, STK10, STK11, STK16, STK17A, STK24, STK25, STK26, STK3, STK32B, STK32C, STK33, STK38L, STK39, SYK, TAOK1, TAOK2, TAOK3, TBK1, TEC, TEK, TGFBR1, TGFBR2, TLK1, TLK2, TNIK, TNK1, TNK2, TP53RK, TRPM6, TRPM7, TSSK2, TSSK6, TTBK1, TTBK2, TTK, TXK, TYK2, UHMK1, ULK1, ULK2, VRK1, VRK2, WNK1, WNK3, WNK4, ZAP70
Column: media-6.xlsx-HEK293T_pervanadate-Kinase

Genes (352): AAK1, ACVR1, ACVR1B, ACVR2A, ACVR2B, AKT1, AKT2, AKT3, ALK, ALPK3, ATM, ATR, AURKA, AURKB, AURKC, AXL, BCKDK, BLK, BMP2K, BMPR1A, BMPR1B, BMPR2, BRAF, BRSK1, BRSK2, BTK, BUB1, CAMK1, CAMK1D, CAMK1G, CAMK2A, CAMK2B, CAMK2D, CAMK2G, CAMK4, CAMKK1, CAMKK2, CDC42BPA, CDC42BPB, CDC7, CDK1, CDK10, CDK12, CDK13, CDK14, CDK16, CDK17, CDK18, CDK19, CDK2, CDK3, CDK4, CDK5, CDK6, CDK7, CDK8, CDK9, CDKL1, CDKL5, CHEK1, CHEK2, CHUK, CILK1, CIT, CLK1, CLK2, CLK3, CLK4, CSF1R, CSK, CSNK1A1, CSNK1A1L, CSNK1D, CSNK1E, CSNK1G1, CSNK1G2, CSNK1G3, CSNK2A1, CSNK2A2, DAPK1, DAPK2, DAPK3, DCLK1, DCLK2, DDR1, DDR2, DMPK, DSTYK, DYRK1A, DYRK1B, DYRK2, DYRK3, DYRK4, EEF2K, EGFR, EIF2AK1, EIF2AK2, EIF2AK3, EIF2AK4, EPHA1, EPHA2, EPHA3, EPHA4, EPHA5, EPHA7, EPHA8, EPHB2, EPHB3, ERBB2, ERBB4, ERN1, ERN2, FAM20C, FES, FGFR4, FGR, FLT1, FLT4, FRK, FYN, GAK, GCK, GRK1, GRK2, GRK3, GRK4, GRK5, GRK6, GRK7, GSK3A, GSK3B, HASPIN, HCK, HIPK1, HIPK2, HIPK3, HIPK4, HUNK, IGF1R, IKBKB, IKBKE, INSR, INSRR, IRAK1, IRAK4, ITK, JAK1, JAK2, JAK3, KDR, LATS1, LATS2, LCK, LRRK2, LYN, MAK, MAP2K1, MAP2K2, MAP2K5, MAP3K1, MAP3K10, MAP3K11, MAP3K12, MAP3K15, MAP3K19, MAP3K20, MAP3K21, MAP3K3, MAP3K5, MAP3K6, MAP3K7, MAP3K8, MAP3K9, MAP4K1, MAP4K3, MAP4K4, MAP4K5, MAPK1, MAPK10, MAPK11, MAPK12, MAPK13, MAPK14, MAPK15, MAPK3, MAPK7, MAPK8, MAPK9, MAPKAPK2, MAPKAPK3, MAPKAPK5, MARK1, MARK2, MARK3, MARK4, MASTL, MATK, MELK, MERTK, MINK1, MKNK1, MKNK2, MOK, MOS, MST1, MTOR, MUSK, MYLK, MYLK2, MYLK4, MYO3A, MYO3B, NDRG1, NEK1, NEK11, NEK2, NEK3, NEK4, NEK5, NEK6, NEK7, NEK8, NEK9, NIM1K, NLK, NTRK3, NUAK1, NUAK2, OSR1, PAK1, PAK2, PAK3, PAK4, PAK5, PAK6, PASK, PBK, PDK1, PDK4, PHKG1, PHKG2, PIM1, PIM2, PIM3, PINK1, PKN1, PKN2, PKN3, PLK1, PLK2, PLK3, PLK4, PRKAA1, PRKAA2, PRKACA, PRKACB, PRKACG, PRKCA, PRKCB, PRKCD, PRKCE, PRKCG, PRKCH, PRKCI, PRKCQ, PRKCZ, PRKD1, PRKD2, PRKD3, PRKDC, PRKG1, PRKG2, PRKX, PRP4K, PTK2, PTK2B, PTK6, RAF1, RIPK1, RIPK2, RIPK3, RIPK4, ROCK1, ROCK2, ROS1, RPS6KA1, RPS6KA2, RPS6KA3, RPS6KA4, RPS6KA5, RPS6KA6, RPS6KB1, RPS6KB2, SBK1, SGK1, SGK3, SIK1, SIK2, SIK3, SLK, SMG1, SNRK, SRC, SRMS, SRPK1, SRPK2, SRPK3, STK10, STK11, STK16, STK17A, STK24, STK25, STK26, STK3, STK32B, STK32C, STK33, STK38L, STK39, SYK, TAOK1, TAOK2, TAOK3, TBK1, TEC, TGFBR1, TGFBR2, TLK1, TLK2, TNIK, TNK1, TNK2, TP53RK, TRPM6, TRPM7, TSSK2, TSSK6, TTBK1, TTBK2, TTK, TXK, TYK2, UHMK1, ULK1, ULK2, VRK1, VRK2, WNK1, WNK3, WNK4, ZAP70
Column: media-6.xlsx-HEK293T_untreated-Kinase

Genes (371): AAK1, ACVR1, ACVR1B, ACVR2A, ACVR2B, AKT1, AKT2, AKT3, ALK, ALPK3, ATM, ATR, AURKA, AURKB, AURKC, AXL, BCKDK, BLK, BMP2K, BMPR1A, BMPR1B, BRAF, BRSK1, BRSK2, BTK, BUB1, CAMK1, CAMK1D, CAMK1G, CAMK2A, CAMK2B, CAMK2D, CAMK2G, CAMK4, CAMKK1, CAMKK2, CDC42BPA, CDC42BPB, CDC7, CDK1, CDK10, CDK12, CDK13, CDK14, CDK16, CDK17, CDK18, CDK19, CDK2, CDK3, CDK4, CDK5, CDK6, CDK7, CDK8, CDK9, CDKL1, CDKL5, CHEK1, CHEK2, CHUK, CILK1, CIT, CLK1, CLK2, CLK3, CLK4, CSF1R, CSK, CSNK1A1, CSNK1A1L, CSNK1D, CSNK1E, CSNK1G1, CSNK1G2, CSNK1G3, CSNK2A1, CSNK2A2, DAPK1, DAPK2, DAPK3, DCLK1, DCLK2, DDR1, DDR2, DMPK, DSTYK, DYRK1A, DYRK1B, DYRK2, DYRK3, DYRK4, EEF2K, EGFR, EIF2AK1, EIF2AK2, EIF2AK3, EIF2AK4, EPHA1, EPHA2, EPHA3, EPHA4, EPHA5, EPHA6, EPHA7, EPHA8, EPHB1, EPHB2, EPHB3, EPHB4, ERBB2, ERBB4, ERN1, ERN2, FAM20C, FER, FES, FGFR1, FGFR2, FGFR3, FGFR4, FGR, FLT1, FLT3, FLT4, FRK, FYN, GAK, GCK, GRK1, GRK2, GRK3, GRK4, GRK5, GRK6, GRK7, GSK3A, GSK3B, HASPIN, HCK, HIPK1, HIPK2, HIPK3, HIPK4, HUNK, IGF1R, IKBKB, IKBKE, INSR, INSRR, IRAK1, IRAK4, ITK, JAK1, JAK2, JAK3, KDR, KIT, LATS1, LATS2, LCK, LRRK2, LTK, LYN, MAK, MAP2K1, MAP2K2, MAP2K5, MAP3K1, MAP3K10, MAP3K11, MAP3K12, MAP3K15, MAP3K19, MAP3K2, MAP3K20, MAP3K21, MAP3K3, MAP3K5, MAP3K6, MAP3K7, MAP3K8, MAP3K9, MAP4K1, MAP4K3, MAP4K4, MAP4K5, MAPK1, MAPK10, MAPK11, MAPK12, MAPK13, MAPK14, MAPK15, MAPK3, MAPK7, MAPK8, MAPK9, MAPKAPK2, MAPKAPK3, MAPKAPK5, MARK1, MARK2, MARK3, MARK4, MASTL, MATK, MELK, MERTK, MET, MINK1, MKNK1, MKNK2, MOK, MOS, MST1, MTOR, MUSK, MYLK, MYLK2, MYLK3, MYLK4, MYO3A, MYO3B, NDRG1, NEK1, NEK11, NEK2, NEK3, NEK4, NEK5, NEK6, NEK7, NEK8, NEK9, NIM1K, NLK, NTRK1, NTRK2, NTRK3, NUAK1, NUAK2, OSR1, PAK1, PAK2, PAK3, PAK4, PAK5, PAK6, PASK, PBK, PDGFRA, PDGFRB, PDK1, PDK4, PHKG1, PHKG2, PIM1, PIM2, PIM3, PINK1, PKN1, PKN2, PKN3, PLK1, PLK2, PLK3, PLK4, PRKAA1, PRKAA2, PRKACA, PRKACB, PRKACG, PRKCA, PRKCB, PRKCD, PRKCE, PRKCG, PRKCH, PRKCI, PRKCQ, PRKCZ, PRKD1, PRKD2, PRKD3, PRKDC, PRKG1, PRKG2, PRKX, PRP4K, PTK2, PTK2B, PTK6, RAF1, RET, RIPK1, RIPK2, RIPK3, RIPK4, ROCK1, ROCK2, ROS1, RPS6KA1, RPS6KA2, RPS6KA3, RPS6KA4, RPS6KA5, RPS6KA6, RPS6KB1, RPS6KB2, SBK1, SGK1, SGK3, SIK1, SIK2, SIK3, SLK, SMG1, SNRK, SRC, SRMS, SRPK1, SRPK2, SRPK3, STK10, STK11, STK16, STK17A, STK24, STK25, STK26, STK3, STK32B, STK32C, STK33, STK38L, STK39, SYK, TAOK1, TAOK2, TAOK3, TBK1, TEC, TEK, TGFBR1, TGFBR2, TLK1, TLK2, TNIK, TNK1, TNK2, TP53RK, TRPM6, TRPM7, TSSK2, TSSK6, TTBK1, TTBK2, TTK, TXK, TYK2, TYRO3, UHMK1, ULK1, ULK2, VRK1, VRK2, WNK1, WNK3, WNK4, ZAP70
Column: media-6.xlsx-Jurkat_pervanadate-Kinase

Genes (368): AAK1, ACVR1, ACVR1B, ACVR2A, ACVR2B, AKT1, AKT2, AKT3, ALK, ALPK3, ATM, ATR, AURKA, AURKB, AURKC, AXL, BCKDK, BLK, BMP2K, BMPR1A, BMPR1B, BMPR2, BRAF, BRSK1, BRSK2, BTK, BUB1, CAMK1, CAMK1D, CAMK1G, CAMK2A, CAMK2B, CAMK2D, CAMK2G, CAMK4, CAMKK1, CAMKK2, CDC42BPA, CDC42BPB, CDC7, CDK1, CDK10, CDK12, CDK13, CDK14, CDK16, CDK17, CDK18, CDK19, CDK2, CDK3, CDK4, CDK5, CDK6, CDK7, CDK8, CDK9, CDKL1, CDKL5, CHEK1, CHEK2, CHUK, CILK1, CIT, CLK1, CLK2, CLK3, CLK4, CSF1R, CSK, CSNK1A1, CSNK1A1L, CSNK1D, CSNK1E, CSNK1G1, CSNK1G2, CSNK1G3, CSNK2A1, CSNK2A2, DAPK1, DAPK2, DAPK3, DCLK1, DCLK2, DDR1, DDR2, DMPK, DSTYK, DYRK1A, DYRK1B, DYRK2, DYRK3, DYRK4, EEF2K, EGFR, EIF2AK1, EIF2AK2, EIF2AK3, EIF2AK4, EPHA1, EPHA2, EPHA3, EPHA4, EPHA5, EPHA6, EPHA7, EPHA8, EPHB1, EPHB2, EPHB3, EPHB4, ERBB4, ERN1, ERN2, FAM20C, FER, FES, FGFR2, FGFR3, FGFR4, FGR, FLT1, FLT3, FLT4, FRK, FYN, GAK, GCK, GRK1, GRK2, GRK3, GRK4, GRK5, GRK6, GRK7, GSK3A, GSK3B, HASPIN, HCK, HIPK1, HIPK2, HIPK3, HIPK4, HUNK, IGF1R, IKBKB, IKBKE, INSR, INSRR, IRAK1, IRAK4, ITK, JAK1, JAK2, JAK3, KDR, LATS1, LATS2, LCK, LRRK2, LTK, LYN, MAK, MAP2K1, MAP2K2, MAP2K5, MAP3K1, MAP3K10, MAP3K11, MAP3K12, MAP3K15, MAP3K19, MAP3K2, MAP3K20, MAP3K21, MAP3K3, MAP3K5, MAP3K6, MAP3K7, MAP3K8, MAP3K9, MAP4K1, MAP4K3, MAP4K4, MAP4K5, MAPK1, MAPK10, MAPK11, MAPK12, MAPK13, MAPK14, MAPK15, MAPK3, MAPK7, MAPK8, MAPK9, MAPKAPK2, MAPKAPK3, MAPKAPK5, MARK1, MARK2, MARK3, MARK4, MASTL, MATK, MELK, MERTK, MET, MINK1, MKNK1, MKNK2, MOK, MOS, MST1, MTOR, MUSK, MYLK, MYLK2, MYLK3, MYLK4, MYO3A, MYO3B, NDRG1, NEK1, NEK11, NEK2, NEK3, NEK4, NEK5, NEK6, NEK7, NEK8, NEK9, NIM1K, NLK, NTRK1, NTRK2, NTRK3, NUAK1, NUAK2, OSR1, PAK1, PAK2, PAK3, PAK4, PAK5, PAK6, PASK, PBK, PDGFRA, PDGFRB, PDK1, PDK4, PHKG1, PHKG2, PIM1, PIM2, PIM3, PINK1, PKN1, PKN2, PKN3, PLK1, PLK2, PLK3, PLK4, PRKAA1, PRKAA2, PRKACA, PRKACB, PRKACG, PRKCA, PRKCB, PRKCD, PRKCE, PRKCG, PRKCH, PRKCI, PRKCQ, PRKCZ, PRKD1, PRKD2, PRKD3, PRKDC, PRKG1, PRKG2, PRKX, PRP4K, PTK2, PTK2B, PTK6, RAF1, RET, RIPK1, RIPK2, RIPK3, RIPK4, ROCK1, ROCK2, ROS1, RPS6KA1, RPS6KA2, RPS6KA3, RPS6KA4, RPS6KA5, RPS6KA6, RPS6KB1, RPS6KB2, SBK1, SGK1, SGK3, SIK1, SIK2, SIK3, SLK, SMG1, SNRK, SRC, SRMS, SRPK1, SRPK2, SRPK3, STK10, STK11, STK16, STK17A, STK24, STK25, STK26, STK3, STK32B, STK32C, STK33, STK38L, STK39, SYK, TAOK1, TAOK2, TAOK3, TBK1, TEC, TEK, TGFBR1, TGFBR2, TLK1, TLK2, TNIK, TNK1, TNK2, TP53RK, TRPM6, TRPM7, TSSK2, TSSK6, TTBK1, TTBK2, TTK, TXK, TYK2, UHMK1, ULK1, ULK2, VRK1, VRK2, WNK1, WNK3, WNK4, ZAP70
Column: media-6.xlsx-K562_pervanadate-Kinase

Paper: PMC12363953
